Gene lists read by software from the paper's tables and supplementary files (Rummagene). Names were converted to human gene symbols, whatever the organism studied; row order is not kept.

Genes (20): ADAMDEC1 ALOX15B CLEC4E CXCL13 DNAJC5B ENDOU EYA2 GJB2 HTRA4 IL1R2 IL6 IL7R LAMP3 LGALS2 LYZ NCEH1 PLA2G2D PLA2G7 STEAP1 ZNF713
Column: Table1.XLSX-S2_Table-Unnamed_102
Caption: Click here for additional data file

Genes (10): ATF5 CDCA3 FUCA1 KIFC1 MTFP1 NCAPH POC1A SLC25A19 TK1 TP53
Column: Table1.XLSX-S2_Table-Unnamed_103
Caption: Click here for additional data file

Genes (26): AEN AIFM1 BATF3 BMF CCHCR1 CDC45 CDCA8 DCPS GOLGA8A HILPDA ITGB1BP2 KNTC1 MCM2 NUP210 OTUD5 PMM2 PNP POLE2 PRG2 PRKCD SLC43A3 SLC7A6 SYK TACC3 TAS2R41 ZDHHC23
Column: Table1.XLSX-S2_Table-Unnamed_104
Caption: Click here for additional data file

Genes (11): ENTPD1 GRAMD1B HPDL INPP5F KCNMB3 MCM5 MRM3 MSX1 RTL3 SYCP2L TIPIN
Column: Table1.XLSX-S2_Table-Unnamed_105
Caption: Click here for additional data file

Genes (13): ACCS CD86 CDKN1A FBXO16 HCK PLEKHO1 PUS1 RCSD1 SDC4 SLC15A3 TMEM38A U2AF1L4 WASHC1
Column: Table1.XLSX-S2_Table-Unnamed_106
Caption: Click here for additional data file

Genes (123): ADAMTS17 AFF3 AICDA ANKRD7 ARHGAP15 ASB2 ASF1B ASMT ASPHD2 ATP2A3 AUTS2 BANK1 BBS5 BCAR3 BCAS4 BCL2L10 BEST4 BFSP2 BIK BLK BLNK C3orf52 CARD11 CBLN3 CD19 CD1C CD37 CD40 CD52 CD70 CD79A CD79B CNR1 COCH CXorf65 CYTIP DGKA DHRS9 DMGDH DTX1 DUOXA1 DUSP2 EBF1 ELL3 FADS3 FAM117A FBP1 FCRL1 FCRL3 FCRLA FZD4 GCHFR GLRX GTSF1L HLA-DOB HSBP1L1 ICAM5 IL16 IL2RA IL2RB IRAG2 IRF4 ITGAE ITPR1 KCNA5 KCNN4 KLHL6 LRIG3 LRP6 LY75 MARVELD2 MB MDFIC MEOX2 MICB MILR1 MKRN3 MOB3A MYO7A MZB1 NFATC1 NFKBID NIBAN3 P2RX5 P2RY8 PASK PAX5 PDCD1 PDLIM1 PIK3C2B PKHD1L1 PLCG2 PNOC POU2F2 PRDM1 PTPN7 RAB11FIP1 RAB15 RASGRP2 RASGRP3 RHEX RHOH RIPOR2 RNF150 SEL1L3 SEMA4A SLFN11 STAP1 SWAP70 TCL1A TEKT2 TLR10 TMEM154 TMEM156 TNFRSF13B TNFRSF13C TNFRSF17 TRANK1 TUFT1 VPREB3 ZC3H12D ZNF107 ZNF318
Column: Table1.XLSX-S2_Table-Unnamed_107
Caption: Click here for additional data file

Genes (62): ABCA8 ACVR1C ADAMTS18 ANKRD65 ANO4 AQP1 ART3 C1orf87 CAPN9 CFTR CHRM5 CLCA2 CPNE6 CTNNA3 CX3CR1 CYP4F12 DUOX1 FAM131C FGF20 FOLH1 FOLR1 FXYD4 FXYD7 GPD1 GPR17 GPRASP3 GRM3 JPH3 KCNH1 KIF5A KLHL4 LDB3 MAGEC3 MEOX1 MLC1 MPP2 NECAB1 NPY2R NTM NTSR2 OLFM4 OPALIN PKDREJ PLXNB3 POU3F3 REPS2 RYR3 SGK2 SH3TC2 SLC13A3 SLC26A9 SLCO2A1 SP5 SPMIP6 TLL2 TMEM125 TMEM139 TMEM151A TP53TG5 TREML1 USH1C ZNF536
Column: Table1.XLSX-S2_Table-Unnamed_108
Caption: Click here for additional data file

Genes (185): AASS AGPAT4 AKR1C3 ALCAM ALDOC AMOTL2 ANK2 ANKRD29 APP AQP11 ARHGAP21 ARHGAP39 ARMC3 ARRDC4 ASPHD1 ATP9A AXL BACE1 BAMBI BCAR1 BOK C20orf96 C2CD4A C9orf57 CA2 CACNA2D1 CAMK2N1 CAMK4 CAPN3 CCDC85A CCDC9B CCL22 CCL28 CDC14B CDC42BPB CDC42EP2 CDKN1C CDR2L CLDND1 CLIP4 CLMN CLTCL1 CMTM8 CNP CPS1 CRISPLD1 CSRP1 CSRP2 CTH CTTNBP2 CUEDC1 CYP2J2 DAAM2 DBNDD2 DIP2C DOCK4 DOCK7 DPYSL2 DPYSL3 DSCAML1 EFS EML1 ENPP2 EPB41L2 EPB41L3 F13A1 F3 FAM110C FAM162B FAM163A FCGR3A FCN3 FERMT2 FMNL2 FNDC4 FOXA3 FRMD5 FSCN1 GAL3ST4 GASK1B GCGR GNAI1 GNMT GPIHBP1 GRHL3 H2AC16 HES6 HESX1 HLF HSPA2 HTRA1 IL33 IP6K3 KBTBD11 KCNH8 KIF5C KLF5 KLHL32 LDLRAP1 LPAR6 LPL LRP2BP LRRC39 LSR MARCKSL1 MBOAT2 MEST MIX23 MYH7B MYO6 NALCN NECTIN4 NEURL3 NPB NQO1 ODAD4 OSBPL1A OSGIN1 PABPC5 PAQR6 PCDHA1 PFN2 PHOX2B PIR PKP4 PLA2G4C PLEKHA1 PLEKHH1 PLXDC2 PMFBP1 PON2 PPP1R14A PRAM1 PRPH PRRG1 PRTFDC1 PSRC1 PYGL QKI QPRT RAB40B RCAN2 REEP6 RHOBTB1 RHOU ROGDI S100A16 SALL1 SCD SERINC5 SERPINI1 SHROOM4 SLAIN1 SLC18A1 SLC44A1 SLC48A1 SLC6A1 SORT1 SOX8 SPART SPP1 SYMPK TBC1D12 TBC1D8B TCHH TCL1B TM6SF1 TMEM17 TMEM98 TMOD2 TMPRSS5 TP53INP2 TPRN TRIM2 TSPAN11 TTLL7 TUBA1A UGT8 USP54 WASF3 WDR64 ZDHHC11 ZDHHC9 ZNF177 ZNF404
Column: Table1.XLSX-S2_Table-Unnamed_109
Caption: Click here for additional data file

Genes (23): ACTN2 AK5 ATP8A1 B3GALT2 CPEB1 CST1 CXADR DLG2 DPYSL5 GPR143 KIF1A LRP2 MAMDC2 NGFR NR2E1 PTPN13 PTPRH RAPGEF5 SLC6A15 SRCIN1 SVIP TLCD5 TMC7
Column: Table1.XLSX-S2_Table-Unnamed_110
Caption: Click here for additional data file

Genes (21): AKAP19 AMPD1 ARHGAP22 ARSI BEST1 BHLHE41 CHST6 CLIP2 DOCK5 HOXC6 KCNJ10 LPAR1 NACA2 PADI2 PAQR8 RASGEF1A RBP7 RETREG1 SLC6A12 TMEM144 VWA5A
Column: Table1.XLSX-S2_Table-Unnamed_111
Caption: Click here for additional data file

Genes (14): ABCG1 C11orf96 CD302 CYFIP1 FOS FOSB IL11 IRF2BPL ITM2B JUN KAT2B KCTD12 RAB31 TIMP2
Column: Table1.XLSX-S2_Table-Unnamed_112
Caption: Click here for additional data file

Genes (10): ADAP2 ANKRD18B C1QA C1QB C1QC DYSF LGALS9 PLA1A TLR2 VSIG4
Column: Table1.XLSX-S2_Table-Unnamed_113
Caption: Click here for additional data file

Genes (14): ALOX5 C3AR1 CREG1 ETV7 GALNT11 GBP3 GIMAP4 GIMAP6 IFIT3 PLAAT4 RTP4 SAMHD1 SLC31A2 TSPO
Column: Table1.XLSX-S2_Table-Unnamed_114
Caption: Click here for additional data file

Genes (158): AASS AKR1C3 ALCAM ALDOC AMOTL2 ANK2 ANKRD29 APP AQP11 ARHGAP21 ARHGAP39 ARRDC4 ATP9A AXL BACE1 BAMBI BCAR1 BOK C2CD4A CA2 CACNA2D1 CAMK4 CAPN3 CCDC85A CCDC9B CCL22 CCL28 CDC14B CDC42BPB CDKN1C CDR2L CLDND1 CLIP4 CLMN CMTM8 CNP CPS1 CRISPLD1 CSRP1 CSRP2 CTH CTTNBP2 CUEDC1 CYP2J2 DAAM2 DBNDD2 DIP2C DOCK4 DOCK7 DPYSL2 DPYSL3 DSCAML1 EFS EML1 ENPP2 EPB41L2 EPB41L3 F13A1 F3 FAM162B FAM163A FERMT2 FMNL2 FNDC4 FOXA3 FRMD5 FSCN1 GAL3ST4 GCGR GNAI1 GPIHBP1 H2AC16 HES6 HLF HSPA2 HTRA1 IL33 IP6K3 KBTBD11 KCNH8 KIF5C KLF5 LDLRAP1 LPL LRP2BP LSR MARCKSL1 MBOAT2 MEST MIX23 MYO6 NALCN NEURL3 NQO1 ODAD4 OSBPL1A OSGIN1 PABPC5 PAQR6 PCDHA1 PFN2 PHOX2B PIR PKP4 PLA2G4C PLEKHA1 PLEKHH1 PLXDC2 PMFBP1 PON2 PPP1R14A PRAM1 PRPH PRRG1 PRTFDC1 PSRC1 PYGL QKI QPRT RAB40B RCAN2 REEP6 RHOBTB1 RHOU ROGDI S100A16 SALL1 SCD SERINC5 SERPINI1 SHROOM4 SLC18A1 SLC44A1 SLC48A1 SLC6A1 SORT1 SOX8 SPART SYMPK TBC1D12 TBC1D8B TCHH TCL1B TM6SF1 TMEM17 TMEM98 TMOD2 TP53INP2 TPRN TRIM2 TSPAN11 TTLL7 UGT8 USP54 WASF3 ZDHHC11 ZDHHC9 ZNF177
Column: Table1.XLSX-S2_Table-Unnamed_115
Caption: Click here for additional data file

Genes (12): ACTN2 AK5 CPEB1 CST1 DLG2 DPYSL5 KIF1A LRP2 NGFR PTPRH SLC6A15 TMC7
Column: Table1.XLSX-S2_Table-Unnamed_116
Caption: Click here for additional data file

Genes (11): AKAP19 ARHGAP22 BEST1 CHST6 CLIP2 DOCK5 LPAR1 NACA2 PAQR8 RBP7 VWA5A
Column: Table1.XLSX-S2_Table-Unnamed_117
Caption: Click here for additional data file

Genes (132): AASS AKR1C3 ALCAM AMOTL2 ANK2 ANKRD29 APP ARHGAP21 ARHGAP39 ARRDC4 ATP9A AXL BACE1 BAMBI BCAR1 BOK C2CD4A CA2 CACNA2D1 CAMK4 CAPN3 CCDC85A CCDC9B CCL22 CCL28 CDC14B CDKN1C CDR2L CLDND1 CLIP4 CLMN CMTM8 CNP CPS1 CRISPLD1 CSRP2 CTH CTTNBP2 CUEDC1 CYP2J2 DAAM2 DBNDD2 DIP2C DOCK7 DPYSL2 EFS EML1 EPB41L2 EPB41L3 F13A1 FAM162B FERMT2 FMNL2 FNDC4 FOXA3 FRMD5 FSCN1 GAL3ST4 GNAI1 GPIHBP1 H2AC16 HES6 HLF HSPA2 HTRA1 IL33 IP6K3 KBTBD11 KIF5C KLF5 LPL LRP2BP MARCKSL1 MBOAT2 MEST MIX23 MYO6 NALCN NEURL3 NQO1 ODAD4 OSBPL1A OSGIN1 PABPC5 PAQR6 PCDHA1 PFN2 PHOX2B PIR PKP4 PLA2G4C PLEKHH1 PLXDC2 PON2 PPP1R14A PRAM1 PRRG1 PRTFDC1 PSRC1 PYGL QKI QPRT RAB40B RCAN2 RHOBTB1 RHOU SALL1 SCD SERINC5 SERPINI1 SHROOM4 SLC44A1 SLC48A1 SLC6A1 SORT1 SOX8 SPART TBC1D12 TCL1B TM6SF1 TMEM17 TMEM98 TMOD2 TP53INP2 TPRN TRIM2 TTLL7 UGT8 USP54 WASF3 ZDHHC11 ZDHHC9
Column: Table1.XLSX-S2_Table-Unnamed_118
Caption: Click here for additional data file

Genes (80): ACTL6B ADAMDEC1 ADCYAP1 ADCYAP1R1 ADRA1A AK5 APC2 BUB1B C1QA CAPG CD14 CD19 CDC45 CDH18 COL5A2 CORO1A CPE CPLX2 CSRNP3 CXCL16 DAAM2 DENND1C DLGAP5 DSCAM ESRP1 GBP5 GIMAP1 GPR37L1 GRIA3 GZMK HCK HEPACAM HLA-F ILF2 IRF2BPL KIF11 LAMP2 LGMN LHFPL4 LPAR1 LTA LUZP2 MAFB MAP4K1 MAPT MCM5 MS4A1 MYBL1 NCAPH NEBL NFASC NSG2 NUP210 OMA1 PEG3 PLAAT4 PPP1R9A PUS1 RAC2 RASGEF1C SACK1B SERINC1 SERPINE1 SERPING1 SGMS1 SIGLEC15 SLAMF7 SLAMF8 SLC38A6 SNAP25 SNCB SPAG5 SPRY2 STOML2 TBC1D10C TMEM144 TNR TYROBP USH1C ZCCHC24
Column: Table1.XLSX-S3_Table-Unnamed_7
Caption: Click here for additional data file

Genes (143): ADA2 ADAP2 AIF1 ALDH2 ANGPTL4 ANKRD22 AOAH APOC1 APOE APOL3 BTN3A2 C1QA C1QB C1QC C1orf162 C2 C3AR1 CALHM6 CCL4 CCR5 CCRL2 CD14 CD163 CD2 CD38 CD3D CD3E CD3G CD5 CD7 CD8A CEBPB CEBPD CFD CHI3L1 CLEC2B CP CPM CPVL CRTAM CSF1R CTSB CTSD CTSW CXCL12 CXCL16 CXCL9 DHX58 DYSF EMP3 EOMES EPB41L3 EPSTI1 FCER1G FCGR3A FCGR3B FCGRT FPR3 FYB1 GBP1 GBP2 GBP3 GBP4 GBP5 GIMAP1 GIMAP4 GIMAP6 GPR137B GPX3 GZMA GZMB GZMH GZMK HLA-B HLA-DRB1 HSD11B1 HSPA6 HSPB1 IFI27 IFI30 IFI44L IFIT3 IFNG IL32 IRF1 ITGB2 ITK JAKMIP1 KLRD1 LAG3 LAIR1 LGALS1 LGALS3BP LGMN LILRB1 LILRB2 LILRB3 LST1 MAFB METRNL MS4A4A MS4A6A MX1 MYO1F MYOF NAGK NINJ1 NKG7 NOD2 NPC2 NUPR1 PLAAT4 PLTP PLXDC2 PREX1 PRF1 PSAP PYCARD PYGL RGL4 S100A8 SERPINA3 SERPING1 SLAMF8 SLC31A2 SLC7A7 SLCO2B1 STAT1 TGFBI TIMP2 TLR2 TMEM176A TNFAIP2 TNFSF13 TNFSF13B TNFSF4 TRAT1 TYROBP UBASH3A VAMP5 VSIG4 WARS1 XCL1
Column: Table1.XLSX-S4_Table-S4_Table_The_result_of_differential_expression_analysis_between_cluster_A_and_B
Caption: Click here for additional data file

Genes (353): ACSL1 ACTG2 ACVR1 ADA2 ADAP2 AIF1 AKAP7 ALDH1A1 ALDH2 ANKRD22 ANXA1 ANXA4 AOAH APBA2 APLNR APOD APOE APOL3 AQP9 ARL6IP5 ARMCX1 ATP6V1B2 ATP8B4 AXL B3GAT1 BAZ2B BMAL1 BTN3A2 BTN3A3 C1QA C1QB C1QC C1orf162 C1orf198 C1orf54 C2 C3 C3AR1 C3orf52 C9 CA3 CALHM6 CAPN14 CARD11 CBR1 CCL2 CCL4 CCL8 CCR5 CCRL2 CD14 CD163 CD2 CD247 CD302 CD3D CD3E CD59 CD63 CD8A CDK2AP1 CEBPB CEBPD CELF2 CFD CHI3L1 CHN1 CLEC2B CLU CNN3 CNRIP1 CORO1C CP CPE CPVL CREG1 CRTAM CRYL1 CSF1R CSRP1 CST3 CTSB CTSC CTSD CTSO CTSW CXCL10 CXCL11 CXCL12 CXCL16 CXCL9 CYFIP1 CYRIA DDIT4L DDX60 DIP2C DNAAF9 DPYSL2 DTX3L DUOXA1 DUSP23 DYNLT1 DYSF EFEMP1 EMP3 ENPP2 EOMES EPB41L3 EPSTI1 ERC2 EVI2A F13A1 F3 FAM110C FAM131B FASLG FCER1G FCGR2A FCGR3A FCGR3B FCGRT FIBIN FIS1 FOS FPR3 FTH1 FXYD1 FYB1 FYN GAD1 GAL3ST4 GBP1 GBP2 GBP3 GBP4 GBP5 GCA GIMAP1 GIMAP2 GIMAP4 GIMAP6 GIMAP7 GJA1 GLIPR2 GLUL GMPR GNLY GPR171 GPR34 GPX1 GPX3 GRB7 GSTA4 GZMA GZMB GZMH GZMK H2BC17 H3C2 H4C9 HAGH HEBP1 HERC5 HEXB HEY1 HLA-DPA1 HLA-DRB1 HSD11B1 HSPA1A HSPA6 HSPB1 HTRA1 IFI27 IFI30 IFI44 IFI44L IFI6 IFIT1 IFIT2 IFIT3 IFIT5 IFITM1 IFITM2 IFITM3 IFNG IFNGR1 IFTAP IGSF6 IL32 INPP1 IPCEF1 IRF1 IRF2BPL ISG15 ITGAV ITK ITM2A ITM2B ITM2C JAKMIP1 KCNJ2 KCNQ1 KCTD12 KLRC1 KLRD1 LACTB2 LAG3 LAIR1 LAMP2 LAP3 LAPTM4A LGALS1 LGALS3BP LGMN LILRB1 LILRB2 LIPA LST1 LY86 LY96 MAFB MARCO METRNL MFSD1 MLIP MPP1 MRC1 MS4A14 MS4A4A MS4A6A MS4A7 MT1E MT1F MT1H MT1M MT2A MYO6 MYOF NAGK NAXD NDRG1 NELL2 NIBAN3 NINJ2 NKG7 NPC2 OAT OR2B6 ORC6 P2RX7 PAGE5 PARP9 PCP4 PILRA PLAAT3 PLAAT4 PLEKHF1 PLTP PLXDC2 PNMA1 PREX1 PRF1 PROS1 PSAP PSTPIP2 PTTG1IP PYGL PYGO1 RAB31 RCAN2 RGL1 RGL4 RGS18 RGS2 RHOU RIN2 RNF11 RNF13 RNF130 RNF146 ROM1 RTL8C RTN1 RTP4 S100A8 S100A9 SCARB2 SCG2 SCN1B SDCBP SELENOW SERINC1 SERINC5 SERPINA1 SERPINA3 SERPING1 SERPINI1 SGK1 SIRPG SLAMF8 SLC11A1 SLC2A10 SLC31A2 SLC7A7 SLC9A2 SLCO2B1 SLPI SPARCL1 SPRY2 SQOR STAB1 STAT1 STOM STYK1 SYNM TBC1D12 TCAP TIMP2 TLR1 TLR2 TLR7 TLR8 TMEM176A TMEM225 TMT1B TNFSF13 TNFSF13B TNFSF4 TPD52L1 TRAT1 TRIM22 TSHZ3 TSPO TSPYL5 TXNIP TYROBP UBASH3A UBL3 UCHL1 USP44 VAMP5 VMO1 VSIG4 WARS1 WLS WSB2 ZCCHC24 ZNF302 ZNF415 ZNF436 ZNF703 ZNF808 ZPBP2
Column: Table1.XLSX-S5_Table-S5_Table_The_result_of_differential_expression_analysis_between_cluster_A_and_C
Caption: Click here for additional data file

Genes (366): ACSL1 ACTG2 ACVR1 ADAP2 AIF1 AKAP7 ALDH1A1 ALDH2 ANGPTL4 ANKRD22 ANXA1 ANXA4 AOAH APBA2 APLNR APOC1 APOD APOE APOL3 AQP9 ARL6IP5 ARMCX1 ATP6V1B2 ATP8B4 AXL B3GAT1 BAZ2B BMAL1 BTN3A2 BTN3A3 C1QA C1QB C1QC C1orf162 C1orf198 C1orf54 C2 C3 C3AR1 C3orf52 C9 CA3 CAPN14 CARD11 CBR1 CCL2 CCL4 CCL8 CCR5 CCRL2 CD14 CD163 CD2 CD247 CD302 CD38 CD3D CD3E CD3G CD5 CD59 CD63 CD7 CD8A CDK2AP1 CEBPB CEBPD CELF2 CFD CHI3L1 CHN1 CLEC2B CLU CNN3 CNRIP1 CORO1C CP CPE CPM CPVL CREG1 CRTAM CRYL1 CSF1R CSRP1 CST3 CTSB CTSC CTSD CTSO CTSW CXCL10 CXCL11 CXCL12 CXCL16 CXCL9 CYFIP1 CYRIA DDIT4L DDX60 DHX58 DIP2C DNAAF9 DPYSL2 DTX3L DUOXA1 DUSP23 DYNLT1 DYSF EFEMP1 EMP3 ENPP2 EOMES EPB41L3 EPSTI1 ERC2 EVI2A F13A1 F3 FAM110C FAM131B FASLG FCER1G FCGR2A FCGR3A FCGR3B FCGRT FIBIN FIS1 FOS FPR3 FTH1 FXYD1 FYN GAD1 GAL3ST4 GBP1 GBP2 GBP3 GBP4 GBP5 GCA GIMAP1 GIMAP2 GIMAP4 GIMAP6 GIMAP7 GJA1 GLIPR2 GLUL GMPR GNLY GPR137B GPR171 GPR34 GPX1 GPX3 GRB7 GSTA4 GZMA GZMB GZMH GZMK H2BC17 H3C2 H4C9 HAGH HEBP1 HERC5 HEXB HEY1 HLA-B HLA-DPA1 HLA-DRB1 HSD11B1 HSPA1A HSPA6 HSPB1 HTRA1 IFI27 IFI30 IFI44 IFI44L IFI6 IFIT1 IFIT2 IFIT3 IFIT5 IFITM1 IFITM2 IFITM3 IFNG IFNGR1 IFTAP IGSF6 IL32 INPP1 IPCEF1 IRF1 IRF2BPL ISG15 ITGAV ITGB2 ITK ITM2A ITM2B ITM2C JAKMIP1 KCNJ2 KCNQ1 KCTD12 KLRC1 KLRD1 LACTB2 LAG3 LAIR1 LAMP2 LAP3 LAPTM4A LGALS1 LGALS3BP LGMN LILRB1 LILRB2 LILRB3 LIPA LST1 LY86 LY96 MAFB MARCO METRNL MFSD1 MLIP MPP1 MRC1 MS4A14 MS4A4A MS4A6A MS4A7 MT1E MT1F MT1H MT1M MT2A MX1 MYO1F MYO6 MYOF NAGK NDRG1 NELL2 NINJ1 NINJ2 NKG7 NOD2 NPC2 NUPR1 OAT OR2B6 ORC6 P2RX7 PAGE5 PARP9 PCP4 PILRA PLAAT3 PLAAT4 PLEKHF1 PLTP PLXDC2 PNMA1 PREX1 PRF1 PROS1 PSAP PSTPIP2 PTTG1IP PYCARD PYGL PYGO1 RAB31 RCAN2 RGL1 RGL4 RGS18 RGS2 RHOU RIN2 RNF11 RNF13 RNF130 RNF146 ROM1 RTN1 RTP4 S100A8 S100A9 SCARB2 SCG2 SCN1B SDCBP SERINC1 SERINC5 SERPINA1 SERPINA3 SERPING1 SERPINI1 SGK1 SIRPG SLAMF8 SLC11A1 SLC2A10 SLC31A2 SLC7A7 SLC9A2 SLCO2B1 SLPI SPARCL1 SPRY2 STAB1 STAT1 STOM STYK1 SYNM TBC1D12 TCAP TGFBI TIMP2 TLR1 TLR2 TLR7 TLR8 TMEM176A TMEM225 TMT1B TNFAIP2 TNFSF13 TNFSF13B TNFSF4 TPD52L1 TRAT1 TRIM22 TSHZ3 TSPO TSPYL5 TXNIP TYROBP UBASH3A UBL3 UCHL1 USP44 VAMP5 VMO1 VSIG4 WARS1 WLS WSB2 XCL1 ZCCHC24 ZNF302 ZNF415 ZNF436 ZNF703 ZNF808 ZPBP2
Column: Table1.XLSX-S6_Table-Unnamed_2
Caption: Click here for additional data file

Genes (299): ACSL1 ACVR1 ADA2 ADAP2 AKAP7 ALDH1A1 ALDH2 ANGPTL4 ANKRD22 ANXA1 ANXA4 APBA2 APLNR APOC1 APOE ARL6IP5 ATP6V1B2 ATP8B4 AXL B3GAT1 BAZ2B BMAL1 BTN3A2 BTN3A3 C1QA C1QB C1orf198 C2 C3 C3orf52 CA3 CARD11 CBR1 CCL2 CCL4 CCL8 CCR5 CCRL2 CD14 CD247 CD302 CD38 CD3D CD3E CD59 CD63 CD8A CDK2AP1 CEBPB CEBPD CELF2 CHN1 CLEC2B CLU CNN3 CNRIP1 CORO1C CPE CPM CREG1 CRTAM CRYL1 CSF1R CSRP1 CST3 CTSB CTSC CTSD CTSW CXCL10 CXCL11 CXCL12 CXCL16 CXCL9 CYFIP1 CYRIA DDX60 DIP2C DNAAF9 DPYSL2 DTX3L DUOXA1 DUSP23 DYNLT1 EMP3 ENPP2 EOMES EPB41L3 EPSTI1 EVI2A F3 FAM110C FAM131B FASLG FCER1G FCGR2A FCGR3B FCGRT FIBIN FIS1 FOS FPR3 FTH1 FXYD1 FYB1 FYN GAL3ST4 GBP1 GBP2 GBP3 GBP4 GCA GIMAP1 GIMAP2 GIMAP4 GIMAP6 GIMAP7 GJA1 GLIPR2 GLUL GMPR GPR137B GPR171 GPR34 GPX1 GPX3 GRB7 GSTA4 GZMK H2BC17 H3C2 H4C9 HAGH HERC5 HEXB HEY1 HLA-B HLA-DPA1 HLA-DRB1 HSD11B1 HSPA1A HSPA6 HTRA1 IFI27 IFI30 IFI44 IFI44L IFI6 IFIT1 IFIT2 IFIT3 IFIT5 IFITM1 IFITM3 IFNG IFNGR1 IFTAP IGSF6 IL32 IPCEF1 IRF1 IRF2BPL ISG15 ITGAV ITGB2 ITK ITM2A ITM2B ITM2C JAKMIP1 KCNJ2 KCNQ1 KCTD12 KLRC1 KLRD1 LACTB2 LAIR1 LAMP2 LAPTM4A LGALS1 LGALS3BP LGMN LILRB1 LILRB2 LIPA MAFB METRNL MFSD1 MPP1 MRC1 MS4A14 MS4A4A MT1E MT1F MT1M MT2A MYO1F MYO6 MYOF NAGK NAXD NDRG1 NELL2 NINJ1 NKG7 NOD2 NPC2 NUPR1 OAT ORC6 P2RX7 PARP9 PLAAT3 PLAAT4 PLEKHF1 PLTP PLXDC2 PNMA1 PREX1 PROS1 PSAP PSTPIP2 PTTG1IP PYCARD PYGL PYGO1 RAB31 RCAN2 RGL1 RGS18 RGS2 RHOU RIN2 RNF11 RNF13 RNF130 RNF146 ROM1 RTL8C RTP4 S100A8 S100A9 SCARB2 SCG2 SCN1B SDCBP SELENOW SERINC1 SERINC5 SERPINA1 SERPINA3 SERPING1 SERPINI1 SGK1 SIRPG SLC11A1 SLC2A10 SLC31A2 SLC7A7 SLC9A2 SLCO2B1 SLPI SPARCL1 SPRY2 SQOR STAT1 STOM STYK1 SYNM TBC1D12 TGFBI TIMP2 TLR1 TLR2 TLR7 TLR8 TNFAIP2 TNFSF13 TNFSF13B TNFSF4 TPD52L1 TRAT1 TRIM22 TSHZ3 TXNIP UBL3 UCHL1 USP44 VAMP5 VMO1 WARS1 WLS WSB2 ZCCHC24 ZNF302 ZNF415 ZNF436 ZNF703 ZPBP2
Column: Table1.XLSX-S7_Table-Unnamed_4
Caption: Click here for additional data file

Genes (310): ACSL1 ACTG2 ACVR1 ADAP2 AKAP7 ALDH1A1 ALDH2 ANGPTL4 ANKRD22 ANXA1 ANXA4 AOAH APBA2 APLNR APOC1 APOD APOE APOL3 AQP9 ARL6IP5 ARMCX1 ATP6V1B2 ATP8B4 AXL B3GAT1 BAZ2B BMAL1 BTN3A2 BTN3A3 C1QA C1QB C1orf198 C2 C3 C3AR1 C3orf52 C9 CA3 CAPN14 CARD11 CBR1 CCL2 CCL4 CCL8 CCR5 CD163 CD2 CD302 CD38 CD3E CD5 CD59 CD63 CD8A CDK2AP1 CEBPB CEBPD CELF2 CFD CHI3L1 CHN1 CLEC2B CLU CNN3 CNRIP1 CORO1C CP CPE CPM CPVL CREG1 CRYL1 CSF1R CSRP1 CST3 CTSB CTSC CTSD CTSO CXCL10 CXCL11 CXCL12 CXCL16 CYFIP1 CYRIA DDIT4L DDX60 DHX58 DIP2C DNAAF9 DPYSL2 DTX3L DUSP23 DYNLT1 DYSF EFEMP1 EMP3 ENPP2 EOMES EPB41L3 EPSTI1 ERC2 EVI2A F13A1 F3 FAM110C FASLG FCGR2A FCGR3B FCGRT FIBIN FIS1 FOS FPR3 FTH1 FYN GAD1 GBP1 GBP2 GBP3 GBP4 GBP5 GCA GIMAP2 GIMAP4 GIMAP6 GIMAP7 GJA1 GLIPR2 GLUL GMPR GPR137B GPR34 GPX3 GRB7 GSTA4 GZMA GZMH H4C9 HAGH HEBP1 HERC5 HEXB HEY1 HLA-B HLA-DPA1 HLA-DRB1 HSD11B1 HSPA1A HSPA6 HSPB1 HTRA1 IFI27 IFI30 IFI44 IFI44L IFI6 IFIT1 IFIT2 IFIT3 IFIT5 IFITM1 IFITM2 IFITM3 IFNGR1 IFTAP IL32 INPP1 IPCEF1 IRF1 IRF2BPL ISG15 ITGAV ITGB2 ITK ITM2A ITM2B ITM2C KCNJ2 KCNQ1 KCTD12 LACTB2 LAG3 LAMP2 LAP3 LAPTM4A LGALS1 LGALS3BP LGMN LILRB1 LILRB3 LIPA LY86 LY96 MAFB METRNL MFSD1 MLIP MPP1 MS4A4A MS4A6A MS4A7 MT1E MT1F MT1H MT1M MT2A MX1 MYO1F MYO6 MYOF NAGK NDRG1 NELL2 NINJ1 NINJ2 NKG7 NOD2 NPC2 NUPR1 OAT ORC6 P2RX7 PARP9 PCP4 PLAAT3 PLAAT4 PLEKHF1 PLXDC2 PNMA1 PREX1 PROS1 PSAP PSTPIP2 PTTG1IP PYGL PYGO1 RAB31 RCAN2 RGL1 RGS18 RGS2 RHOU RIN2 RNF11 RNF13 RNF130 RNF146 ROM1 RTN1 RTP4 S100A9 SCARB2 SCG2 SCN1B SDCBP SERINC1 SERINC5 SERPINA1 SERPINA3 SERPING1 SERPINI1 SGK1 SLC11A1 SLC2A10 SLC31A2 SLC7A7 SLC9A2 SLCO2B1 SLPI SPARCL1 SPRY2 STAB1 STAT1 STOM STYK1 SYNM TBC1D12 TGFBI TIMP2 TLR1 TLR2 TLR7 TMT1B TNFAIP2 TNFSF13 TNFSF13B TNFSF4 TPD52L1 TRIM22 TSHZ3 TSPO TSPYL5 TXNIP TYROBP UBL3 UCHL1 USP44 VAMP5 VSIG4 WARS1 WLS WSB2 XCL1 ZCCHC24 ZNF302 ZNF415 ZNF436 ZNF703 ZNF808
Column: Table1.XLSX-S8_Table-Unnamed_2
Caption: Click here for additional data file

Genes (312): ACSL1 ACTG2 ACVR1 ADAP2 AKAP7 ALDH1A1 ALDH2 ANGPTL4 ANKRD22 ANXA1 ANXA4 AOAH APBA2 APLNR APOC1 APOD APOE APOL3 AQP9 ARL6IP5 ARMCX1 ATP6V1B2 ATP8B4 AXL B3GAT1 BAZ2B BMAL1 BTN3A2 BTN3A3 C1QA C1QB C1orf198 C2 C3 C3AR1 C3orf52 C9 CA3 CAPN14 CARD11 CBR1 CCL2 CCL4 CCL8 CCR5 CD163 CD2 CD302 CD38 CD3E CD5 CD59 CD63 CD8A CDK2AP1 CEBPB CEBPD CELF2 CFD CHI3L1 CHN1 CLEC2B CLU CNN3 CNRIP1 CORO1C CP CPE CPM CPVL CREG1 CRYL1 CSF1R CSRP1 CST3 CTSB CTSC CTSD CTSO CXCL10 CXCL11 CXCL12 CXCL16 CYFIP1 CYRIA DDIT4L DDX60 DHX58 DIP2C DNAAF9 DPYSL2 DTX3L DUSP23 DYNLT1 DYSF EFEMP1 EMP3 ENPP2 EOMES EPB41L3 EPSTI1 ERC2 EVI2A F13A1 F3 FAM110C FASLG FCGR2A FCGR3B FCGRT FIBIN FIS1 FOS FPR3 FTH1 FYN GAD1 GBP1 GBP2 GBP3 GBP4 GBP5 GCA GIMAP2 GIMAP4 GIMAP6 GIMAP7 GJA1 GLIPR2 GLUL GMPR GPR137B GPR34 GPX3 GRB7 GSTA4 GZMA GZMH H3C2 H4C9 HAGH HEBP1 HERC5 HEXB HEY1 HLA-B HLA-DPA1 HLA-DRB1 HSD11B1 HSPA1A HSPA6 HSPB1 HTRA1 IFI27 IFI30 IFI44 IFI44L IFI6 IFIT1 IFIT2 IFIT3 IFIT5 IFITM1 IFITM2 IFITM3 IFNGR1 IFTAP IL32 INPP1 IPCEF1 IRF1 IRF2BPL ISG15 ITGAV ITGB2 ITK ITM2A ITM2B ITM2C KCNJ2 KCNQ1 KCTD12 LACTB2 LAG3 LAMP2 LAP3 LAPTM4A LGALS1 LGALS3BP LGMN LILRB1 LILRB3 LIPA LY86 LY96 MAFB METRNL MFSD1 MLIP MPP1 MRC1 MS4A4A MS4A6A MS4A7 MT1E MT1F MT1H MT1M MT2A MX1 MYO1F MYO6 MYOF NAGK NDRG1 NELL2 NINJ1 NINJ2 NKG7 NOD2 NPC2 NUPR1 OAT ORC6 P2RX7 PARP9 PCP4 PLAAT3 PLAAT4 PLEKHF1 PLXDC2 PNMA1 PREX1 PROS1 PSAP PSTPIP2 PTTG1IP PYGL PYGO1 RAB31 RCAN2 RGL1 RGS18 RGS2 RHOU RIN2 RNF11 RNF13 RNF130 RNF146 ROM1 RTN1 RTP4 S100A9 SCARB2 SCG2 SCN1B SDCBP SERINC1 SERINC5 SERPINA1 SERPINA3 SERPING1 SERPINI1 SGK1 SLC11A1 SLC2A10 SLC31A2 SLC7A7 SLC9A2 SLCO2B1 SLPI SPARCL1 SPRY2 STAB1 STAT1 STOM STYK1 SYNM TBC1D12 TGFBI TIMP2 TLR1 TLR2 TLR7 TMT1B TNFAIP2 TNFSF13 TNFSF13B TNFSF4 TPD52L1 TRIM22 TSHZ3 TSPO TSPYL5 TXNIP TYROBP UBL3 UCHL1 USP44 VAMP5 VSIG4 WARS1 WLS WSB2 XCL1 ZCCHC24 ZNF302 ZNF415 ZNF436 ZNF703 ZNF808
Column: Table1.XLSX-S8_Table-Unnamed_3
Caption: Click here for additional data file

Genes (141): ACSL1 ACVR1 ADAP2 ALDH2 ANGPTL4 ANXA1 APOE ARL6IP5 ATP6V1B2 AXL BAZ2B BMAL1 BTN3A2 BTN3A3 C1orf198 CARD11 CBR1 CCL2 CD59 CDK2AP1 CEBPB CEBPD CELF2 CHN1 CNN3 CORO1C CPE CPM CREG1 CSRP1 CTSB CTSC CXCL10 CXCL12 CXCL16 CYFIP1 DIP2C DNAAF9 DPYSL2 DTX3L DYNLT1 ENPP2 EPB41L3 EVI2A F3 FASLG FOS FTH1 FYN GBP2 GBP3 GCA GIMAP6 GJA1 GLUL GPR137B GSTA4 H3C2 HLA-B HLA-DPA1 HSPA1A HTRA1 IFIT5 IFITM1 IL32 IPCEF1 IRF1 IRF2BPL ITGAV ITM2A ITM2B ITM2C KCNJ2 KCTD12 LAMP2 LAPTM4A LGALS1 LGALS3BP LIPA MAFB MFSD1 MPP1 MT1E MT2A MYO1F MYO6 NAGK NDRG1 NINJ1 NOD2 OAT ORC6 PARP9 PLXDC2 PNMA1 PREX1 PROS1 PSAP PTTG1IP PYGO1 RAB31 RGL1 RGS2 RHOU RIN2 RNF11 RNF13 RNF146 SCARB2 SDCBP SERINC1 SERINC5 SERPING1 SERPINI1 SGK1 SLC31A2 SLPI SPRY2 STAT1 STOM STYK1 SYNM TBC1D12 TGFBI TIMP2 TNFAIP2 TNFSF4 TPD52L1 TSHZ3 TXNIP UBL3 UCHL1 USP44 VAMP5 WARS1 WSB2 ZCCHC24 ZNF302 ZNF415 ZNF436 ZNF703
Column: Table1.XLSX-S9_Table-Unnamed_1
Caption: Click here for additional data file

Genes (23): ASF1B AURKB BIRC5 BUB1 CDC6 CDCA3 CDCA5 CDK1 CDK2 CENPA CKS2 DLGAP5 GTSE1 KIFC1 NCAPG NCAPH NUSAP1 PKMYT1 PTTG1 RAD51 RRM2 TROAP ZWINT
Column: Table1.XLSX-S16_Table-Unnamed_2
Caption: Click here for additional data file

Genes (24): ASF1B AURKB BIRC5 BUB1 CDC6 CDCA3 CDCA5 CDK1 CDK2 CENPA CKS2 DLGAP5 GTSE1 KIFC1 KNL1 NCAPG NCAPH NUSAP1 PKMYT1 PTTG1 RAD51 RRM2 TROAP ZWINT
Column: Table1.XLSX-S17_Table-Unnamed_4
Caption: Click here for additional data file

Genes (22): ASF1B AURKB BIRC5 BUB1 CDC6 CDCA3 CDCA5 CDK1 CDK2 CENPA CKS2 DLGAP5 GTSE1 NCAPG NCAPH NUSAP1 PKMYT1 PTTG1 RAD51 RRM2 TROAP ZWINT
Column: Table1.XLSX-S18_Table-Unnamed_2; Table1.XLSX-S18_Table-Unnamed_3
Caption: Click here for additional data file

Genes (16): ASF1B AURKB BIRC5 CDC6 CDCA3 CDCA5 CDK1 CDK2 CENPA CKS2 NCAPG PKMYT1 PTTG1 RAD51 RRM2 ZWINT
Column: Table1.XLSX-S19_Table-Unnamed_1
Caption: Click here for additional data file

Paper: PMC9428130 (part 3 of 3)
